Paper: PMC9391397 (part 6 of 10)
Gene lists read by software from the paper's tables and supplementary files (Rummagene). Names were converted to human gene symbols, whatever the organism studied; row order is not kept.

Column: 41536_2022_237_MOESM11_ESM.xlsx-Lymphoid_cells-gene
Caption: For scRNAseq analysis, we performed enzymatic dissociation of 9**4**  Supplementary data 4
Genes (790): SSB, UPF1, ALYREF, DNAJA4, PRPF40A, RPS19, FUBP1, DAPP1, IQGAP1, TRA2B, RPL10A, SUMO2, TARP, RPS20, BTG1, RPS17, PNRC2, EIF3L, ARID4A, HTD2, PCF11, CCND3, SIVA1, RPL30, RPL34, DNAJC1, CCDC12, WDR36, GRAPL, NOP56, CD44, RPLP0, MYL12B, PDPK1, MAN1A1, RNASEH2B, ERAP1, TMSB4X, BIRC6, RPLP2, BAZ1B, EIF3M, SNX10, EIF4A2, ATAD5, HMGN4, KIT, RPL27A, PGLS, DNASE2B, TUBA1B, FBRSL1, RHOF, DENND1B, SET, SUB1, KPNB1, NME2, TMX4, POLD3, OSTF1, RFC2, RPL11, CCR6, THRAP3, SRSF10, HSPA8, FLI1, RPS27, IGF2BP3, RASSF2, BTF3L4, CNTRL, LAMTOR3, ANP32E, NFKBIA, SYTL3, MSH6, SNX20, SNU13, CASP3, NHP2, NOLC1, RFC1, GNA13, C3, ZNRF2, ITGA4, MATR3, BRCA1, EEF2, LAT2, RAC1, SMARCD2, RPS27A, CYRIA, RPL17, CRIP1, HNRNPM, COMMD1, MYCBP2, EEF1D, DAZAP1, SMCHD1, ICOS, ITPR1, DNAJC9, B3GNT4, RFXAP, ACTR2, EVL, H2AZ1, NUDT16L1, SPI1, RILPL2, DOCK8, TOP2A, STX7, ACOX1, RPS24, RPL6, PPP2R5A, DUT, STOM, CNN2, CHM, ABHD13, PMVK, CNOT6, HOPX, RPL3, NHERF1, ORAI1, CD47, TCERG1, MRPS2, DAW1, RASAL2, SLC43A2, RPS16, CALM2, RPL31, DNAJC2, NPM1, LYN, HMGB1, SLC25A22, LCP1, INPP5D, SMAP2, PCNT, CD5, RPL35A, APBB1IP, CDC42SE2, TENT5A, RPL23A, LBH, B2M, RAB8B, TPM3, SAP30, GPR183, PRELID1, ATP2A3, LRRFIP1, ARPC5, COTL1, DHX36, PBRM1, RPS25, VRK2, UTP18, RPL22, SEPTIN9, ARF6, DNAJC5, RPL7, RUBCNL, ACP1, PDE4D, ANXA11, NBEAL2, SMC2, RAC2, RPS14, HNRNPA1, PTBP1, CLIC2, ARHGEF6, RPL5, ATP1B3, RPL4, TOP2B, LDHA, ANP32B, CD247, SERBP1, CYTIP, LIMD2, MSN, SMAP1, FES, ATP6V0B, ARHGDIB, TFDP2, TOX2, ARPC1B, MT-CO1, NSA2, PIK3R6, SNRPD1, EIF3A, ERH, RPS8, SCIN, MRPS6, TALDO1, RBBP6, NAP1L1, STK26, CXCR4, MT-CYB, ASNS, C1QBP, IL7R, PRPSAP2, GIT2, MRPL51, GNL3, EXOSC1, SLC2A14, SIAH2, MTSS1, CD1C, LIMD1, HMGB2, RPL23, JARID2, RPSA2, ARHGAP27, ZNF593, SRGAP3, EIF3F, CARD11, PTTG1IP, PSIP1, RPL12, CD8A, RANGAP1, IQGAP2, MT-CO2, SRSF7, SNRPD3, SPCS3, ARHGAP45, GINS1, MCL1, KHDRBS1, TMED5, IPO5, RPL15, GRAP2, PHF20, ARAP2, FOXO1, PSMA7, SEC23B, IL6R, GMIP, OAT, CSE1L, ANKRD44, NUCLEOLIN, SERTAD2, MT-ND4, SUMO3, TACC1, RBMXL1, GTPBP4, CCDC88C, GRK4, INPP5K, CYTH4, RPL8, LRRK2, RPL19, PNN, U2AF1, MT-ATP6, ARHGDIA, HELLS, HOXA9, CAPZA1, KLHL6, RFC5, BIN2, MCM3, CARHSP1, H2AZ2, HSP90AB1, PLCL2, RPA3, SPEN, SPC25, RASSF5, HNRNPA3, RERE, BTG2, PIK3R1, PREX1, RPL14, IP6K2, FMNL1, BRIX1, BCLAF1, CSRNP1, RSBN1L, CANX, IL2RG, COX17, RPS7, GMPS, CD79B, MBNL3, GNG5, ZCCHC7, BATF, UHRF1, DGLUCY, MRPL44, IFI35, VAPA, POU2AF1, MAP3K1, RPL18A, KLF2, CELF2, CMTM7, RPS6, CCT2, MYO9B, MBP, CTSS, MTF2, SYTL1, IGLL1, TSC22D4, CCT5, UBE2G2, SF3B1, EZR, CBLB, MRPL1, BBX, NUCKS1, SMC5, TAGAP, ITGB2, MYC, HNRNPAB, RPL13, ZNF706, WDR53, BRWD1, RPS23, NCKAP1L, LPXN, SSBP1, ADGRG5, DUSP4, KCTD4, BRD2, ANKRD17, CORO1C, WDFY2, ASPG, STK10, PRRC2C, CD74, GSTT1, HLA-DMA, GPR65, RPL32, HNRNPU, LRBA, RORA, CYBC1, ILF3, PLSCR1, SLBP, CNOT1, AATF, VPS29, ZBTB32, RPS26, FUT7, SLC4A7, KIF4B, IKZF1, CHD7, MTPN, DHX37, TBL1X, KIF11, LYAR, COMMD3, MYBBP1A, EIF3B, NEK6, BHLHE41, EIF2B4, ARHGAP15, ZFP36L1, ETS1, ARPC2, INCENP, PLK3, PAX5, CD300LG, MYH9, GLCCI1, RFTN1, DNAJA1, PLAC8, ZNF704, CTPS1, SAP18, ACTR6, GATA3, MT-CO3, UBR7, ROCK1, SH3KBP1, SRRM1, LBR, AGO4, TSPAN8, CD3D, TCF7, RNASET2, MT-ND1, RBBP4, ADSS2, CORO7, KCNK1, ZYX, ITM2C, TNIP2, DEF6, PIP4K2A, ARPC3, ATIC, KIF15, CMIP, TLN1, HES4, SRSF2, ZC3H18, SPG21, TPX2, TNFAIP8, JUND, SNRPN, NOC2L, MCM4, BMP2K, CD3E, ATAD1, RPL22L1, NUP153, OAZ1, PTRH2, ALDOC, TMED2, CTSC, RPS2, TMEM154, KLHL4, ARHGEF3, EMB, SYNE1, SNRPC, LAMP3, EIF3H, RPA2, DIS3L2, CCDC50, SLC25A5, FYB1, MEF2D, ACSBG2, GTF2F2, EFHD1, LY96, LAPTM5, EEF1B2, DARS1, SLK, RRP1B, EVI2A, HK1, ACAP1, SMC3, NUDT1, COX5A, PYGL, GADD45B, ANKRD11, CD48, COXFA4L3, IPO7, PLCG2, RIF1, PKLR, MYO1F, SAMSN1, CLNS1A, DIAPH2, RPL39L, FEN1, CRYM, TM6SF1, DUSP10, GDI1, BMS1, RABGGTB, NRK, NIBAN1, PPID, STAT4, FAR1, BLTP1, RPL27, PSMA1, TSPAN2, WDR3, MVP, DSTN, POMK, PDE3B, PPM1G, GNAI3, SWAP70, SH3BGRL3, PIK3AP1, RPS3, TRIB2, LY86, TP53INP1, OXCT1, TRAF5, TKT, GLS2, GNS, RUNX3, VPS33B, NUDT14, SLC25A6, DDX24, CCDC6, DUSP5, SMARCA5, NAA15, MPL, IRF4, BIRC5, SMC4, UBL3, CRLF3, SNAP29, PSME3, HSP90AA1, RPS15, PIK3CD, MGAT3, RPL26L1, PTPN7, IL2RB, FCER1G, ACTB, ATP6AP1, GNAI2, NEIL1, ST6GAL1, MAP3K5, GTF3A, RPL7A, CSNK1G1, RPS3A, ID2, DOCK10, GPX1, RPS6KA1, DDRGK1, ARPC4, ASPM, SRSF1, NPM3, GNLY, JAK1, NOP58, MFF, PMAIP1, XRCC6, PDCD4, PLEK, G3BP1, TAPBP, RAD21, PCNA, AIMP1, NADK, CCDC88A, TRAF3IP3, WIPF1, HSPB9, CST7, NFKBIZ, HSPH1, DCAF13, MT-ND6, EZH2, RPL21, EIF3D, ACTR3, PPIA, LUC7L2, ARGLU1, SACS, SH2D6, GABPA, ITPR2, RAB27A, SLC25A3, MCM5, PIK3CB, NCOR2, CHMP4B, DOCK2, GLYR1, CENPC, RPS10, VAV3, MRPL9, HSPA2, EBAG9, RGS1, PTPRE, POLR2L, IRF1, PI4K2B, NMRK2, BTK, TMEM123, SIK1, TBXAS1, HSPA4, MT-ND5, CNOT9, TAF2, PPP1CC, FNBP1, IFRD1, MBNL1, LRPPRC, URM1, RBM10, TGFB1, RACK1, PTPN6, DCLK3, TNFRSF25, UBE2C, TFAM, CTCF, TMEM165, MT-ND3, RASGRP1, PTPRC, HABP4, HOXA7, PACSIN3, BCL11A, ELMO1, RPL37, HNRNPH3, CD83, LCP2, DUSP1, PTPN22, RUVBL1, SRPK1, JUN, JAK3, TIPE1, PARP1, PPIF, CYRIB, HCLS1, RAB39B, ZC3H13, FYN, WDR1, RPL35, SEPTIN2, DEK, TNRC6C, TOMM20, DKC1, RORC, HMCES, LPAR5, IL16, CD40LG, ATAD2B, SNRPE, ACOT7, PPIG, DDX5, SIPA1L1, CDK1, ELF1, FOXG1, PAK2, HNRNPA2B1, SS18, RAN, ITSN2, THYN1, RPS4Y1, MYO1G, BLK, RPLP1, MCM2, NASP, FAM120A, CHCHD10, STK38L, ANKRD13A, RPL9, GNG2, POLA1, CIAO1, CENPX, POP5, PARVG, FAM107B, SYNCRIP, SRSF3, RNF220, TMPO, ADAM10, EEF1A1, STIM2, PARN, MCM6, RGS20, NOL9, SINHCAF, MYB, TOMM22, CAPRIN1, PFKP, EIF2A, ALOX5AP, NONO, RPS13, SCAF11, EIF3E, NOL7, C4A, RPS11, CDK6, HHEX, DGUOK, ENO1, GRK3, WAS, GATA2, DGKZ, CD164, SELENOT, SH3BGRL, VRK1, EIF3G, EIF4G1, CCT6A, EP300, P2RY8

Column: 41536_2022_237_MOESM11_ESM.xlsx-Proliferation-gene
Caption: For scRNAseq analysis, we performed enzymatic dissociation of 9**4**  Supplementary data 4
Genes (1094): AURKA, CAND1, ITGB1, HSP90B1, ATOH8, TMEM258, SUMO2, NCAPD3, ANKLE1, NUP107, TRRAP, CENPU, PSME3IP1, SCP2, DDX46, ZC3H13, AP1S2, SF3B6, DYNC1LI1, DSTN, ADAMTS9, HNRNPH2, GSK3B, KIF2A, KIF5B, TCP1, USP7, FGFR2, KAZALD1, EMC6, COX5A, SMC2, ILF2, XPO1, MRPL12, CENPW, ETV5, GATA5, ACAT1, PHF14, PMP22, MEX3A, ADH4, GADD45A, PPP1CC, RFC5, EPRS1, ITIH5, SSB, PRPF19, LHFPL6, IPO9, WDR36, LMNB1, ARHGAP5, SNRPB2, UGDH, HDAC2, DHRS3, CALM2, SRPX, DYNLT1, CENPT, PSMB3, ATP1B3, RAB6A, FEN1, CENPC, TMSB15B, GSTM3, RBMXL1, TARDBP, CCT8, BIRC5, GSR, IMPDH2, SLC25A5, PDCD2, NSMCE3, DPYSL2, EIF4A3, MDN1, PID1, EZH2, SMC3, SLBP, FUS, MSH2, SMDT1, MT-ATP6, QSER1, CENPX, ZNF326, NUP153, PHLDB2, RPL38, MAD2L1, PARD3B, BRD7, EIF2S2, ELOF1, TMED2, NUP58, MT-ND6, VAPB, AHCY, MATR3, PSMB4, AIMP1, FBLN1, TSHZ3, PPIA, RPL36, BUB1, MRPS28, PLOD2, SIVA1, FMC1, TSSC4, MT-ND4, CAPZA2, H3-3B, CENPP, NUP155, RAB30, SPCS3, ATP5ME, SPC25, GJA1, MACROH2A1, CKAP2L, PBK, FKBP4, FSTL4, RAB2A, CDC5L, ACO2, CENPI, HSD17B10, SRSF2, CD164, LSM5, PSMD6, CNTRL, F10, PSMC3IP, DLGAP4, CLSPN, RRM2, NDUFB8, PDCD5, DHODH, MT-ND2, POGLUT2, TAF3, NDUFB5, PSIP1, AKR1D1, ACTR6, DES, ARHGDIA, COX7C, ESPL1, CCNG2, CENPH, PRRC2C, CCT6A, PHIP, ODF2, PTPRG, LASP1, NKX2-3, RPA1, HSP90AA1, BCHE, NOP56, P4HB, SEC11A, BZW2, RBFOX2, NUP85, CTBP1, CDK2, PDIA3, PAFAH1B1, GMNN, VIP, SMARCE1, LBR, RHOA, SEC61G, ATAD2, PLOD1, DBI, CRMP1, BRD3, KIF14, MYH9, MTCL2, TUBB6, TXLNA, OAZ2, DCK, TTC27, B4GALT2, SERTM1, SRSF6, TSN, OLFML3, CMTM3, CEP135, IPO5, PREP, DCTD, CREBBP, PPP1R9B, SFPQ, CNTLN, EPHA3, CKAP5, EIF3A, RALBP1, MT-ND4L, WLS, MIS18BP1, CAPRIN1, ORC4, CD276, PUM1, MIF, THOC7, CPSF6, ZBTB1, ROCK2, COX6A1, OTUD6A, TRIM59, CSE1L, SKP2, NUP37, NCOR2, EIF4H, SERPINE2, C1D, GABPA, HACD2, DEPDC1B, KIF20A, CLMP, PSMA7, CENPF, SRI, AAAS, ADNP, HIKESHI, ASPM, TWIST1, PITX2, PCM1, RPL26L1, PTTG2, PPIC, CDC25B, TMTC2, NCAPD2, PNRC2, NUCB2, MYH11, ILF3, SEC61B, NFIB, CBX1, ECRG4, PTBP1, EFNB1, NAXE, IGFBP4, KHDRBS3, NUDT21, CRELD1, ITGAV, BRCA2, RBP5, RPS23, MYDGF, HMGN1, CTNNA2, RSU1, MRPS26, CD164L2, VCAN, HINT2, NCAPH, NPM1, TMEM65, CASK, MND1, TGFB2, CIT, RPL35A, DNAJC8, CDH11, DKK3, CNBP, CKAP4, VEGFA, BMS1, AFAP1, FAM3C, HAUS6, CHEK1, SNU13, ANXA5, TCERG1, CCT2, TERF1, TOP2A, CREB1, HAUS3, ROMO1, PAICS, SSRP1, HNRNPDL, PCDH18, ITGA4, CTNNAL1, BUB1B, PTP4A2, BICD2, SYT11, CDK6, ALDH1A3, PPIG, BRCA1, RAB3GAP1, RAB1B, CNMD, ARGLU1, XPA, COL5A1, GUCY1B1, NCAPG, SMAD5, NKTR, ARHGAP21, RASSF1, ROCK1, SHISA2, CDKN3, RRP1B, UBTF, CHURC1, KIAA0753, SPCS1, EIF4G2, IARS1, GFRA1, ZRANB2, PFDN6, MTA1, FNBP1L, MTPN, DDOST, SURF4, GPM6B, RBM3, EDNRB, EIF4EBP2, PSMA4, LMAN1L, HSPE1, SEH1L, ATP1B1, TLN2, PENK, NOP58, NHP2, RTN4, PRDX6, PBRM1, HDDC2, TULP3, GOLT1B, PDIA4, STMN1, SUMO3, PRPF8, BRIX1, AHSA1, RFC3, TALDO1, PPP2CA, CHD2, DEK, RALA, ZC3H15, HDGFL2, HPF1, PPIH, RPS29, OBI1, BARD1, ADD3, KIF11, MRPS31, ACTR2, TWSG1, CENPE, DDX5, EI24, GTF2A2, ATAD5, ARID4A, NOTCH2, ID2, SPECC1L, CRISPLD1, GCSH, BCLAF1, CSNK1A1, MDK, RUFY1, ALDH7A1, SNRPF, SLX4IP, PKLR, TUBB2A, CANX, RWDD1, EIF5B, DDX27, RNF20, TCEA2, ACAA2, DNAJC2, PAPOLB, CRTAP, CENPQ, DEPDC1, MAP2K1, HAT1, PTRH2, QPCT, SMARCA2, MRPL35, USP1, POLR2L, RASL11A, CCDC88A, NIPSNAP2, SMO, CALD1, SUB1, COL1A1, TXNRD3, KRAS, MELK, HNRNPM, RBBP7, MIS18A, PSMD10, MARCKS, CENPK, CD81, TPR, PDE6D, TFAM, G2E3, MCM4, TMEM263, EFTUD2, BAZ1B, TK1, TCF3, CHTF8, SMC5, SET, ATP5MC1, CYCS, GNAI3, PFN2, TUBA1A, ARHGAP19, EXO1, HSPA8, METRNL, SF3B5, TOP1, MT-ND3, MAPRE1, PBX3, CCNA2, BUB3, NEK2, RPL15, STOML2, CDCA7L, TCF21, DHX36, TICRR, AKR1B1, GOLIM4, CENPS, H2AZ1, DDX24, TPM4, ANP32E, MAFA, CNN3, WNT5A, COL14A1, COL6A3, DTYMK, ARPC5, RPS27, PHPT1, PSMA2, ADSS2, RUVBL2, HNRNPR, RAD21, DNAAF9, ORC6, MSN, CD24, SPEN, PUM3, SSR1, SOD1, TEX10, FBN1, CALM1, NAP1L1, NUBPL, PPP1R12A, LSM8, BRD2, DNAJA1, CDCA4, IGF2BP3, PRDX4, SNRPD1, ITSN1, RAD51, CISD2, CTBP2, COPG1, RBBP6, BIN1, TMED5, SDF4, LAMB1, ADD1, BCL11A, PPP1R2, CTCF, ARF4, COL6A2, BCL2, ENPP2, NKX2-5, TMPO, BMI1, TOMM6, ASF1A, RPN2, RPL35, CSDE1, PRKAR1A, PDS5B, NDC80, GNPTAB, ANLN, U2SURP, SIKE1, THYN1, PSMD1, GDI1, ACAD9, KIF2C, RBM14, CDK2AP1, PHF21A, CDC42BPA, SRSF1, CKS1B, RBBP4, TCEA1, SF3B1, HM13, PDZD11, DDX1, PTP4A1, EIF4G3, SH3BGRL, OPTC, RACGAP1, OXCT1, CDC20, MASP1, TPM1, PDIA6, CLTA, HNRNPAB, MED1, SPDL1, MESD, CEP55, KIFC1, YTHDF1, DNAJC10, THRAP3, NFIX, RFC1, KDELR2, TFDP2, TCF12, DGUOK, RNASEH2B, EBNA1BP2, ZNF207, FKBP9, SPOCK3, SMC6, CNPY3, HMGCR, MACROH2A2, COX6C, NUCKS1, GPR162, CDC45, NDUFS5, BMP5, NUDT16L1, PPIB, YEATS4, FBLN5, LAP3, CDC42, MRPL17, EIF2S1, ZFHX4, RABL6, CAPZA1, CIP2A, GPC1, LRRC17, SERP1, ROBO2, YWHAE, DSN1, RPS3A, AKIRIN2, ARF1, DUT, RPS17, PPP4R2, HNRNPA3, MRPL40, NDUFA8, HYOU1, MLEC, TRAIP, LSM3, TRA2B, CHRAC1, ZNF423, WASL, B4GALT6, OLFM1, TUBA3E, DAB1, TBL1X, ACTL6A, PARP1, U2AF1, HAPLN1, CNOT7, UBE2N, NEK1, CENPN, ERP29, ARL3, METTL9, RPL7A, EIF1AX, NASP, NUP93, ERLIN2, MCM3, SEC63, RHEB, BASP1, NWD1, HSBP1, COL3A1, UBE2E3, SOX11, NDUFA6, SEPTIN11, SAV1, CUEDC2, FARP1, NUF2, PLXNB2, TMEM167A, MRE11, HMGN4, DPYSL3, DCTN3, SLIT3, SPTBN1, LMO4, IPO13, ATRX, KPNA2, TOP2B, FKBP3, AIFM1, DHX37, TAX1BP3, GUCY1A2, MCRS1, UBR7, WEE1, ATP5MC3, RPS6, TRA2A, RAN, PHF6, KIF1B, HSPD1, KPNA3, COLEC12, HMGB3, PDE5A, HMGB1, PRR11, SMC4, RANGAP1, UBE2I, CCNB1, POGLUT1, HNRNPH3, NUSAP1, KIF4B, MCM6, TTK, C1QBP, RCN2, NREP, SGO1, KIF18A, DYNC1H1, HOXB5, ECT2, MRPL43, FGFR3, ACBD7, GSTO2, GSPT2, RPN1, CCT7, RPS28, RPL31, INCENP, UHRF1, LMNA, KPNB1, ROBO1, ELMO2, CXCL12, RFC4, ARHGAP11B, RPS16, TAF15, DKC1, LUM, YWHAZ, TKT, CTNNB1, MT-ND5, SERBP1, TXNL4A, HNRNPA1, RPA2, SS18, SNRPN, GNL3, CDC27, ARPP19, BLM, EHBP1, CLNS1A, SNRPE, ZEB2, PPIL1, MAPRE2, ARID1B, SRSF7, NCAPH2, SMIM19, GLI3, TIMM8A, SPARC, UPF3B, TUBA1B, RCBTB1, RPS21, CROT, MT-CYB, SRSF10, HP1BP3, ENY2, FGFR1, TUBB4B, ARL6IP1, TLX1, HJURP, DHFR, CFD, FABP7, NUP205, LSM6, AIF1L, SFRP1, SMARCC1, MYLK, MT-ND1, TXNDC5, TCF7L2, TXN, POLE3, TUBB2B, MTFR2, PGD, ANGPT1, HS6ST1, MGME1, NAV2, CFAP36, RFC2, MMP2, ARG2, HAUS1, KIF23, BAMBI, UHRF2, ENAH, PHF5A, C22orf39, ELAVL1, DPAGT1, OTUB1, UCHL5, DNPEP, NUCLEOLIN, RAB10, AHCTF1, PTK7, SASS6, TUBB, TIPE1, CBX3, TPI1, TBCA, IPO7, NAIF1, ETFA, PSMD12, MANF, NELL2, SKA2, MRPS21, LTBP1, DLGAP5, TCOF1, WDR76, VCP, SSBP1, H2AZ2, SEMA3F, SNRPA1, TYMS, RTF1, SNX32, UBE2D2, IFT20, CDC42EP4, SRRM1, SAP30, TMED7, MTF2, MAGOH, SRSF11, SRSF3, TPM3, NMB, EVL, UBB, CDK1, SMARCB1, PSMB6, RPL36AL, CCDC12, CHAF1A, ZNF503, SUGT1, TPX2, YWHAB, RPS2, PEBP1, EFEMP1, ALYREF, FSTL1, RIF1, PNN, RILPL1, CCDC80, SF3B3, MT-CO2, SLIRP, DAP, CCT5, PHACTR1, SESTD1, DNAJC9, KHDRBS1, ATP5F1B, PGK2, YWHAH, APP, ATP5MJ, SDC3, PSMD14, ANP32B, HNRNPA2B1, KIF15, HNRNPU, PPP1R7, NCAM1, UCHL3, ZFHX3, SMARCA5, HMGB2, GALNT1, NUTF2, CYB5B, SLK, POP5, TUBG1, CEP170, HMMR, SPRED1, AIDA, PRRX1, USP14, CYP1B1, SMS, NME2, MEIS1, CCND1, TGFB3, RPA3, CDV3, PABIR1, TM9SF3, BTF3L4, YBX1, PSMB7, MSH6, PSMA5, RAD18, PAFAH1B2, ADGRL2, SF3A3, CSRP2, KARS1, PTN, NR2F2, HELLS, TIMM44, RANBP1, PPFIBP1, RAB11FIP2, COL1A2, TIMM13, CDCA3, MRPL33, WDHD1, NRXN1, HNRNPD, SEMA5A, FBXO5, DCN, PSMB2, AKAP12, PSMA3, TMEM47, SNRPC, CKAP2, BMP4, MYH10, VDAC2, MRPL19, RPS19, HSP90AB1, CDH2, PEX10, ZNF644, NDUFA13, CENPM, RUVBL1, GRSF1, PIGBOS1, WDR5B, NAA40, NFIA, PTPRS, AFDN, CYP26A1, COL5A2, FANCL, PSMD7, SP3, VEGFC, PCNP, NXT2, SYNE2, MED28, UBA2, SEC31A, TMEM43, LPAR1, PCNA, NDUFAB1, DNA2, FAM162A, LARP7, EDNRA, PRIM2, NUP50, YIPF5, NUDT1, GTSE1, GINS1, MTX2, JPT1, ST3GAL1, TACC3, DSCC1, SNRPD3, PLK1, KNSTRN, UBE2C, MEIS2, ERH, BORA, DIAPH3, XPO7, HES1, WDR1, UBE2T, TRIP13, PCNT, FUBP1, NDC1, LUC7L2, UBE2K, PSMD2, COPA, IQGAP1, FUBP3, MRPL51, YWHAQ, SKA3, GNB1, SYNCRIP, PPFIA1, SERPINH1, MCM5, ACTB, USP10, NDE1, SEPTIN9, POLA1, ARF6, RRM1, GATD1, SCCPDH, TSHZ2, PSMG3, PIGS, SCAF11

Column: 41536_2022_237_MOESM11_ESM.xlsx-Fibroblasts_1-gene
Caption: For scRNAseq analysis, we performed enzymatic dissociation of 9**4**  Supplementary data 4
Genes (824): CCDC102B, CSRP1, P4HB, SERPINE2, MAST4, COMMD2, COL5A1, FOS, HAPLN1, MATN2, FERMT2, SYNE1, NKD1, SEC11A, CIBAR1, IQGAP1, EIF4G2, MATR3, RPL39L, DYNC1H1, PTBP1, RPL12, SEC61B, RALGAPA1, CEP170, MEX3B, SDCBP, SLC35E3, STAU1, CSTB, RPL3, MMP2, TGFB2, VCAN, FN1, BTG2, METTL24, AP2S1, DAP, HOXA3, CTSV, BAZ2B, DCX, CACNA2D1, ZMYND11, KLF6, TMEM35B, C3orf70, WNT5A, SEMA3D, MAGI1, SH3PXD2A, SDC2, YWHAE, TIA1, DYNLT1, MND1, RTKN, TENM3, BCCIP, ATOH8, SMO, ALDOC, DCTN3, GPX3, RFTN1, IRF2BPL, TBL1XR1, CDC42, MMP16, CXCL12, FNDC1, TPRG1L, AK1, MAF, PLXNB2, AKR1D1, CAPZA2, EPB41L3, TMX3, VSTM4, CST3, SEC61A1, SRPK2, ACBD7, COL3A1, B4GALT2, COPB2, VIM, CDON, EVI5, JAM3, FUNDC1, FEZ1, TUBB, HVCN1, FHL2, REPS2, NEO1, QPCTL, TSPAN6, KDELR2, CRMP1, RPS8, GLI2, ADAM12, CPE, TCF21, TCEA1, NFIA, ARCN1, NELL2, SRSF4, NME2, ECRG4, UFM1, CCND1, CHST15, APP, FAT4, TRIO, MPDZ, QPRT, COL8A1, RPS15, CALM2, DBN1, YBX1, GADD45A, PLCD1, SH3BGRL, FBLN1, ITPR1, RPS12, RPS27, SETBP1, ATP5F1D, COPG1, APBA2, TGM2, EIF4EBP2, HOOK3, COL1A1, RBM3, RPS7, CTTNBP2, KIF2A, FIBIN, KMT2E, MDK, TLN2, MYL9, PDLIM7, DAB2, ZBTB1, CDC42EP3, NUCLEOLIN, PLOD2, ARHGAP28, ACTA1, RPS29, CPNE1, HSP90AA1, TMTC4, RND3, MANF, MYLK, SF3B5, CD276, RPS6, ZC3H13, AS3MT, RAB2A, STAU2, RPL6, FBLN2, FUS, KANK1, MXRA8, FNBP1L, SOX11, PXDC1, IGFBP2, GLO1, JARID2, TPM4, RAB1B, SRSF6, CMTM3, ID2, PTPN21, SOD3, KRAS, SYNE2, RPL21, GAPDH, RPN2, LEPROT, AKAP12, DHX29, LAPTM4A, PARD3, H3-3B, TUBB6, CREBBP, RBMXL1, IGFBP4, MEX3A, CKAP4, TEAD1, SORCS2, RPS28, HOXB5, WDR86, FZD2, CLEC3B, PDGFD, DACT1, DNMT3A, RBM10, PPIC, ARGLU1, COPZ1, FGF12, SEMA5A, ERP29, COX6C, RASL11A, KDELR3, NFIB, JMJD1C, ZNF292, RNH1, NDUFS5, L3HYPDH, LMO4, EML4, GSK3B, TFG, COX6A1, ANKRD44, LASP1, INHBA, FEZ2, SMIM3, SH3GL1, DLC1, TXNDC5, FGFR3, EGR1, BICC1, ATOX1, AXL, HNRNPA1, AKR1B1, DKK3, KLHL18, ZFPM2, FKBP9, ACTN1, TSPAN3, SCD5, ITGB1, CLN6, SVIL, PLCG1, ERC1, BZW2, METRNL, MCFD2, TWSG1, RHOA, MAPRE1, ASPH, RPL7, GNB1, KMT2C, TIMP2, CTBP2, UBB, MAFB, FAM3C, PABIR1, ARL1, SPON1, NRP1, TPST1, PALM2AKAP2, MIA3, TMEM184C, CPXM1, OLFM3, PLAC9, GPR162, KHDRBS1, ANO5, HOXA5, PLXDC2, SDHD, MAP2K5, ADD1, ARPC2, UGDH, LIMA1, RPS27A, HSPB1, ELAVL1, RNASEH2B, USB1, GPX7, TWIST1, TUBA1A, RAB10, LHFPL6, PLPP3, HSPB9, RPL18A, WAS, RPL23, RPL27A, SEPTIN9, GXYLT2, FGFR1, SNTB1, REEP5, CTSK, CNPY3, PLOD1, FHL3, RAB34, RAI14, PCDH9, CDK2AP1, ENAH, PPIB, KDM5B, HSBP1, CCDC88A, TCEA2, TMEM65, RPL32, NAXE, OLFML3, RPL22L1, SEC31A, TMSB4X, RPL11, REV3L, SMARCE1, KIF26B, FXYD6, LAMA1, RPL35A, NTNG1, EIF4G3, PRRX1, APPL2, IQGAP2, TPR, TNS1, RAB30, TGFB3, PTN, EHMT1, NIPSNAP2, OAT, CCDC80, VLDLR, LMAN1L, GATA5, CDV3, TMED2, PDIA4, NICOL1, HDGFL3, SSR2, FKBP1B, RARB, TMSB15B, OSR1, PCDHGC3, GOLGB1, COL1A2, TTYH3, ENY2, COL5A2, PID1, NTRK3, ZNF423, ARF4, FREM1, CBY1, PPIA, PDIA3, CFAP20, SERP1, ALAS1, PNISR, MAGOH, SMARCC1, SPARC, RPL13, PIK3R1, ZEB2, CRISPLD1, PRDX6, PNN, EPHB2, ARPC5, PTTG1IP, RPL24, HOXA6, CSDE1, CTDSPL, MARCKS, RPL15, HDLBP, PDIA6, COMMD1, NRXN1, EGFR, HDAC2, KAT6B, ACTA2, RPL7A, GAP43, RPS17, HDAC4, RPL31, ID4, ACTG2, FBN1, SKI, HAS2, ADAMTS5, NLN, ADAMTS3, GPX8, HADH, C7, LIMD2, BOC, GCHFR, CRELD1, GATA6, CCND2, SH3D19, SAV1, RPS21, WLS, RPL29, FGD3, CDH13, BCL2, SPTBN1, MTX2, NR0B1, GSN, DLGAP4, SLC38A2, EDNRA, SPCS3, PDZD2, IDH1, CRHBP, CYP1B1, TOP2B, DHRS3, RPS24, ANXA6, BNC2, OGN, MRPS28, TAGLN, WASL, PARP16, TXNDC17, ZNF711, SSR1, CSRP2, SRI, AKAP9, RBP5, DAAM2, GNG10, CAB39L, SDK1, CDH2, S100A10, ADAMTS9, ATL1, RPL10A, ALCAM, RBBP6, S100A6, SNX32, TTL, GNG2, SMARCA2, GFPT2, PPP1R12A, ACTB, RARRES2, TP53BP2, HSPA2, TPM3, RPL9, ID1, LPAR1, RASL11B, GABRG3, ALDH7A1, TUBB2B, POGLUT2, SERPINF1, SDF4, IGFBP5, DCN, EPHB3, UBL5, ADAMTS1, DBNDD1, HIC1, TMEM263, DNAAF9, PBX1, RHOU, CROT, PEBP1, DDOST, TAX1BP3, GULP1, ANXA5, RPL37A, KTN1, SRA1, COPA, MAP1A, JCAD, PLPP1, RPS14, MEIS2, DST, CDK6, PPFIBP2, SRGAP1, GJD2, CCDC50, ZCCHC24, DIP2C, ISLR, TGFBR3, NCOR2, LAPTM4B, BAG3, LAMA4, NBL1, DAAM1, SNCAIP, RUNX1T1, TNC, POMP, RPS16, YIPF5, CCN4, BASP1, ROCK2, SEPTIN11, CRTAP, RPL5, PDGFRA, ARF1, EPHA7, RPS26, ITGA8, LFNG, RPL38, STMN1, NAV3, DOCK10, NCAM1, NCS1, DPYSL3, SLIT3, ME3, CAPZB, CD82, DCBLD2, ARL5B, F3, SLIT2, GMPPB, CCNI, NFIX, AKIRIN2, TWF1, BMI1, KCNMB1, RPS11, IL33R, PDCD5, SFRP1, RGL1, SNTA1, NAP1L1, EPRS1, GLG1, ZFHX3, PCGF3, NFIC, ZFHX4, RPS2, HIF1A, FUBP1, KIF5B, CNN3, MAEA, RBFOX2, SVIP, FBN2, KIFAP3, RPS19, MAP1B, THBS1, LBH, CPM, RAB6A, PTGR1, ECM2, SUMO2, PMEPA1, SERPINH1, SETD5, SESTD1, CCN1, LRRC17, MFAP5, ANKRD39, RPL27, HOXA4, EPS8, LTBP1, RCN2, THBS2, RPL37, KIF26A, TBL1X, APOA1, MEIS1, ELOC, TMEM50A, FILIP1, XPO1, HK1, SYT11, RPS3, RPL14, KLF12, RPL35, ADAMTS15, PXDN, ADD3, LSAMP, CDH11, COMMD4, NR2F2, CLTCL1, AEBP1, CREB3L2, GPHN, TENM4, PFN2, RHEB, SEMA5B, JUN, ARHGAP21, MARCKSL1, UTRN, MMP23B, TMBIM6, ZNF503, PNRC1, ITSN1, CLMP, KRT14, RWDD3, OSTN, CALM1, GSTM3, YWHAQ, CELF2, CERCAM, KCNIP4, FZD4, CD164L2, MYL4, ARL3, PRDX4, ANXA2, ALDH1A2, POSTN, SMARCB1, SMAD1, ANKRD13D, P4HA2, MSN, COL6A2, DAD1, EFNB1, COPE, LY6E, NREP, ACKR4, RPS25, HSPA5, P3H4, RPS3A, DISP1, CHST6, TRANK1, FAT1, UBTF, SYNPO2, RTN4, WBP1, PTK7, APMAP, CTNNB1, TSHZ3, ATRX, MYL12A, CD99, SFPQ, EHD2, LUC7L3, SPECC1L, SEC61G, COL26A1, NDUFB5, CALD1, AFAP1, TNMD, RBPMS, P4HA1, YWHAZ, HNRNPU, LAMB1, HMOX2, SELENOK, TPI1, NOTCH2, CD164, PDIA5, PPFIA1, FKBP14, HSP90B1, TAF15, PDZRN4, LUM, COL14A1, SMAP1, TCF12, HSP90AB1, ADNP, CLDND1, OTUD6A, S100A11, AP2M1, RPS10, LOXL2, MYH10, RAB11B, CHMP6, SMOC2, TRAM1L1, AMOT, SURF4, HMCN1, RPL17, AP3S1, NEFM, EEF1A1, SSR3, ZNF207, MRPL13, CDC42BPA, GOLIM4, CBX3, WNT4, ID3, TUBB2A, SEMA3F, MFAP2, EEF1D, ASXL3, CAPRIN1, TMTC3, ITGA9, RDH10, EVL, TMOD3, XBP1, OAF, TMEM100, HSPA8, RPL34, COL6A3, HNRNPA3, FSTL1, GDI1, PBX3, COL6A1, PRICKLE1, RPN1, DYNLRB1, ROBO1, RSU1, PTS, CRISPLD2, NAIF1, ALDH1A3, KIF1B, PRKAR1A, TXN

Column: 41536_2022_237_MOESM11_ESM.xlsx-Fibroblasts_2-gene
Caption: For scRNAseq analysis, we performed enzymatic dissociation of 9**4**  Supplementary data 4
Genes (696): PIEZO2, SCD5, FAT4, SURF4, DAP, RCN2, MYH10, THOC7, MSX2, SH3BP5, S100A6, DPYSL3, NAP1L1, TCF7L2, APP, SPARC, TMX3, PDIA5, CDH11, AIG1, SULF2, STAU2, IER3IP1, RPS10, CCDC80, HSPA8, PPDPF, DYNC1H1, MT-ND4, TXNDC5, RPL13, HIC1, RPL14, REEP5, TUBB, FBN1, CCDC102B, RPS3A, PCBD2, MT-CO3, NPM1, RARB, RAB11FIP2, UBB, MYO9A, MAB21L2, PDGFD, RAB34, PDIA3, DBN1, COL5A2, ERH, TUBA1A, ERC1, CDC42EP3, TWSG1, YIPF5, FSTL1, DNAJA4, EHMT1, SRP72, RPS26, SMARCC1, PUM1, EEF1D, CTNNB1, SLC9A9, QPRT, ZNF326, ANXA2, SMO, RPL29, MESD, ZFHX3, CST3, TMSB15B, CCDC88A, RPL32, RPS28, TIMP2, RPN2, HIKESHI, PTK7, CEP170, COL12A1, PCDH9, FZD2, FXYD6, MDK, COL3A1, RGS3, GATA5, ATP5PF, RPL17, THBS1, SLC38A2, RPS21, LY6E, TXNRD3, COMMD1, SNTA1, THBS2, ZNF593, YWHAQ, MATN2, CD164, HOXA7, COPZ1, TPRG1L, PACS2, NPR3, GPX8, NTRK3, GPR162, SFRP1, RHOU, RPL35A, PXDN, CALML4, CAB39L, OLFM3, JDP2, TNMD, CAPN6, FBN3, ACKR4, ITGB1, RBBP6, RPS29, UBA52, ARL1, PRRX1, FST, GFPT2, TOMM7, SH3D19, MT-CO1, VEGFD, RPLP2, RPLP0, ADD3, PLXDC2, GOLIM4, ADD1, SMAP1, PLAC9, ZFHX4, ID1, SEC61A1, RAB1B, ELN, ADGRG2, FKBP9, RPL39L, S100A10, PNISR, YWHAH, FOS, GPX7, HP1BP3, AKAP12, LIMA1, RPL19, ADNP, NAV3, NKAIN2, PRSS23, ATF3, WDR5B, TTL, JMJD1C, NCOR2, OTUB1, NAA40, PLOD1, BIN1, PDGFRA, TNC, UACA, MXRA8, TP53BP2, PDIA4, ZCCHC24, SNX32, LMAN1L, HM13, HSPB9, RPL31, MAN2B2, PDGFRL, VCAN, CTDSPL, HEMK2, ID3, NFIX, GLCCI1, MAGOH, SELENOK, WBP1, EPHA3, PCDHGC3, PPIA, MARCKS, HSPA2, AP3S1, EEF1B2, ADAM12, MIA3, NDFIP1, RPL30, NFIC, RPS2, LRIG3, EIF5B, RPS25, ATP5F1D, HNRNPA1, SEC63, VIM, THY1, ANO5, PRDX4, CPXM1, OLFM1, TRIO, RPL6, PPIB, SH3GL1, RPL10A, METRNL, TWIST1, RPL38, TMOD3, COL14A1, AP1S2, GATA6, AKAP9, RPL18A, COL1A1, ADAMTS1, SDCBP, CRELD1, SYNE2, SVIL, P4HB, ECRG4, DDR1, ST6GALNAC3, P4HA2, TUBB2B, RPS19, AFAP1, NIPSNAP2, NTNG1, RPL7, ZNF423, HDAC4, RPS27, CACNA2D1, TPM3, EPRS1, COL6A3, NME2, CBY1, GNG2, HSP90AB1, CDK2AP1, GPC1, RPS24, BCL11A, RPN1, L3HYPDH, CCND2, EBF3, BICC1, RACK1, LHFPL6, PHLDB2, SSR1, SNRPD1, SEC11A, RPL7A, KAZALD1, PLCD1, EGFL6, PEBP1, DKK3, NEO1, RPL3, RPS27A, YWHAZ, FEZ1, HDDC2, MT-CO2, PABIR1, MT-CYB, ARPC5, RPS16, AEBP1, COL5A1, SMOC2, RPL37, MRPL43, SPTBN1, GJA1, ROBO1, KIF5B, NDUFB2, BAG3, RPS6, MRPL13, EPB41L3, PDIA6, RRBP1, LAMA4, SYT11, CALR, ID4, ARF4, RPL9, ARHGAP28, TUBAL3, SLIT3, NFIL3, SYNE1, MCFD2, RASL11B, SNCAIP, TGFB2, RSPO2, ALCAM, TENM4, FBLN1, TBX5, KIAA1549, ECM2, STMN1, MMP23B, OSR1, MT-ND2, CPE, LASP1, KTN1, RPL34, CCN4, ROR1, DICER1, CSRP2, SYNPO2, HSP90B1, TPST1, P4HA3, ARL3, ATOX1, P3H4, IGFBP5, FUBP1, RWDD3, NFIB, SERPINE2, CDON, CLN6, CMTM3, GPC4, EHBP1, BMI1, MAP1B, S100A11, FAT1, DNMT3A, HSPG2, TFG, FKBP11, COPA, BOC, P4HA1, URM1, NOTCH2, SSR2, TPR, KMT2C, FASN, COXFA4, RPL5, ARHGAP10, PTBP1, AQP1, SEC61B, ATRNL1, FKBP1B, SRA1, EPHB1, GLG1, SNRPF, HOOK3, GSTM3, HMCN1, CPM, XBP1, DISP1, PID1, OGN, LPAR1, GLO1, RPS7, GSN, SKI, CYFIP1, COPE, CLMP, CDC42BPA, POGLUT1, GXYLT2, WASL, KLF6, RBM3, WLS, JCAD, RPL36AL, LTBP2, RPLP1, FBLN2, GAS2, F3, SFRP2, POGLUT2, ENY2, CELF2, RPL24, PHF14, NREP, SSBP2, ABL1, CHODL, KLF12, HSP90AA1, ASXL3, PARD3, COL1A2, SEMA3D, LEPROT, BTG2, RPS17, SLIT2, RPL8, ISLR, SCARA5, SPATS2L, NIBAN1, HOXB5, DDX1, MRAS, TBL1X, NFIA, TAF15, ARL5B, KIF1B, MT-ATP6, RPS13, RHOB, OLFML3, ST3GAL1, TMED2, DHRS3, EIF3F, CHST6, RPS14, POSTN, FGFR1, CRHBP, ABCA2, KIF2A, MKX, EML4, SERPINF1, KDELR3, FBN2, RPS8, TIA1, COL6A2, REPS2, DDOST, FZD4, AKR1D1, RPL37A, TTYH3, TENM3, TLL1, MMP2, RAB6A, EIF4G3, IL11RA, RPL22L1, VLDLR, RPL15, RPS4Y1, PDLIM7, GABRG3, SPON2, NDNF, DLC1, ANKRD39, RPL35, TCF12, KANK1, LTBP1, MMP16, JUN, EPHA7, SCX, ME3, SDK1, KRAS, TUBB2A, YBX1, SPON1, EPS8, CERCAM, MEX3B, ANGPTL2, FIBIN, LAMB1, NFATC1, CYP1B1, MEIS2, EMILIN2, RPS20, CD99, HOXA3, MFAP5, ANGPTL1, KRT14, FNDC1, NBL1, IGF1R, WNT5A, GPX3, MID1, ERP29, DCX, GM2A, HDAC2, ANK2, TGFBI, BZW2, LOXL2, GNPTAB, ENAH, KDELR2, ARF1, KLF2, FAM114A1, SEMA3F, CCN1, TNS1, ADAMTS15, BASP1, CTSK, PRDX6, PFDN5, TGFB3, SSR3, NAXE, CNN3, PDS5B, AHR, RPS12, STAU1, HDLBP, HOXA6, PARD3B, MAP4K4, SEC31A, ZNF521, FOXP2, CBX3, SEC61G, RBP5, CALM1, ATRX, EEF1A1, CSRNP1, PLOD2, NDUFB4, SH3PXD2A, SDF4, LMO4, EGR1, DDR2, RPL36, ERLIN2, VSTM4, RBM10, RPS15, PMEPA1, SDC2, PLPP3, EGFR, RBFOX2, IPO5, MPDZ, THBS4, PITX2, MT-ND5, UCHL1, NUCB2, GSC, RPL12, COPB2, SERP1, TWIST2, HOXA4, DAAM2, DST, SERPINH1, GLT8D1, SETBP1, FHL3, PTN, APOA1, DAD1, COX6C, RPL11, UBTF, GLT8D2, HOXA5, IGFBP2, MANF, CTHRC1, RPL27, EFNB1, EIF4A2, RPS11, EIF4G2, LUM, OXCT1, FN1, SVIP, HYOU1, HSPA5, EBF2, COX6A1, SAR1A, PRRX2, LRRC59, RPS3, BNC2, ANKRD13D, RGL1, KLHL18, FNBP1L, CACNA1G, RPL26L1, TMEM184C, COL6A1, RAB30, PBX3, TOP2B, DCN, QPCTL, RPL23, UGDH, MND1, MFAP2, ALDH7A1, FAM89A, ITSN1, OAZ1, LRRC17, RPL27A, IGFBP4, FAP, NDUFS5, ARL4C, DENND2A, EPHB2, GOLGB1, COMMD3, PKLR, CAMK2D, PPIC, NAIF1, COPG1, SSBP1, RAI14, TMEM263, CKAP4, NDUFB5, NEK6, STT3A, MDFIC, FAM3C, HDGFL3, MATR3, PMP22, JARID2
